Paper: PMC6179122
Source: Rummagene, which extracts columns of genes from supplementary tables. Genes are given as human symbols even where the study used another organism, and not in the table's order.

Column: kca-1-kca160003-s001.docx-0-Unnamed_0
Caption: assay, while 410 genes were tested for all subsequent samples (full gene list in **Supplemental Table 1**)  Supplementary Material  Click here for additional data file
Genes (7): BAP1, KDM5C, PIK3CA, PTEN, TERT, TP53, VHL

Column: kca-1-kca160003.nxml--Mutation; kca-1-kca160003.nxml--Mutation_status
Genes (6): BAP1, KDM5C, PBRM1, SETD2, TERT, VHL
